Paper: PMC3766266 (part 75 of 105)
Gene lists read by software from the paper's tables and supplementary files (Rummagene). Names were converted to human gene symbols, whatever the organism studied; row order is not kept.

Column: 1476-4598-12-70-S6.xlsx-c2_all_v3_1_symbols_7ARACNE_FAe-Unnamed_245
Genes (407): ABCF2, ABHD4, ABL1, ACOT7, ACTC1, ADAM15, ADGRE1, ADGRG6, ADGRL3, ADH1B, AGL, AGO2, AIFM3, AKAP7, AKR1C1, ALDH18A1, ALDH6A1, ANLN, ANPEP, AP2A1, APOC1, AQP3, AQP5, ARHGAP21, ARTN, ASB9, ATAD2B, ATF3, ATP1A1, ATP6V0E2, ATRNL1, AVIL, B2M, B3GNT5, BAG1, BEX4, BICD2, BIRC5, BNC1, BSG, BTBD2, BTG3, BTNL8, C1GALT1, C1QA, C8orf33, CALM1, CAMK1, CAV2, CBFA2T3, CBLB, CCDC6, CCDC9B, CCL4, CD27, CD55, CD6, CD93, CDC123, CDC14B, CDH1, CDH2, CDKN2C, CELSR2, CEMIP2, CHD2, CHEK1, CHRNA1, CHTF18, CIB1, CIBAR2, CIT, CLTB, CNIH3, CNN3, COL15A1, CRABP2, CRLF2, CRYL1, CSMD3, CSNK1E, CTSO, CUX1, CXCL11, CXCL14, CYB5R3, CYC1, CYP11A1, CYP4F12, CYTIP, DACH1, DAP3, DAZL, DBN1, DCAF5, DCN, DCTN1, DCX, DENND2B, DENND5A, DHRS7B, DHX15, DHX58, DIXDC1, DOCK2, DPY19L4, DRC2, DRD4, DSC2, DST, DUS4L, DUSP2, DYRK1B, EEF1E1, EHF, EIF2S2, EIF4E, EN1, ENDOD1, EPB42, EPRS1, ESRRA, EVA1A, EXOSC1, FAM222B, FBXO2, FBXO45, FCN1, FGF12, FHOD3, FNDC5, FOXP1, FZD2, GALC, GAS6, GCFC2, GIGYF2, GNG2, GORAB, GRIK5, GRWD1, GSAP, GTF2B, H2AC17, H2AC18, H2AC6, H3C2, HAUS3, HAUS8, HCK, HCN1, HDGF, HEATR3, HELLS, HEMK2, HERC6, HIC1, HMGA1, HMGA2, HMGCS2, HOXA5, HOXA7, HPDL, HS3ST3A1, HSD17B12, HSP90AA1, HSP90AB1, HSPA1L, HSPD1, ID4, IDH3B, IFI16, IFT43, IK, IL17RB, IL1RN, INHBA, ITGAV, JUN, KAT2B, KAT6B, KAT7, KIFAP3, KLF6, KLK13, KMT5A, KPNA6, KPNB1, KRR1, L3MBTL1, LACC1, LAMA5, LANCL2, LDHA, LGALS8, LHFPL6, LMNA, LPAR2, LPIN1, LRATD1, LRCH2, LRRC17, LTBP2, MAGEA2, MAGED2, MATR3, MBNL2, MDP1, MED13L, MED23, MED24, METTL1, MFAP3, MGAT1, MKLN1, MMP2, MOCS3, MR1, MRPL35, MT1F, MTUS1, MYL6, MYO5A, MYOC, NARS1, NDUFA8, NDUFB10, NET1, NEURL1B, NFE2L1, NGFR, NIT1, NNAT, NNT, NPNT, NPTXR, NRG1, NRG2, NUDC, NUDCD3, NUDT16L1, NUP133, NXPH4, NXT1, ODAPH, OR1A2, OR2AK2, OR2B2, OSBP, OSBPL8, P2RY1, P4HA2, PACC1, PAFAH1B2, PAPPA, PBLD, PBX3, PCK2, PCMTD1, PCOLCE, PCSK7, PCYT1A, PDXDC1, PGF, PHB1, PHF6, PHLDA1, PHLDA3, PIK3R3, PIP5K1B, PMP22, PMVK, PNMA6A, PNPT1, POLA1, POLD4, POLR1C, PON3, POU3F4, PPIB, PPP1CB, PPP1R9B, PPP2R2D, PPP4C, PPP4R3B, PPP6R2, PRC1, PROCR, PRPH, PRR16, PRR18, PSMB8, PSMC3IP, PSMD6, PSMD7, PTPN12, PTPRF, PTPRK, PVR, PYGB, PYY, RAB21, RAB8B, RABGGTA, RAD9A, RAG1, RARA, RBBP6, RBM3, RBP4, RFNG, RGP1, RNASE6, ROCK1, ROCK2, RPS27L, RRAGD, RRM2, S100A12, S100A2, S1PR3, SAMD4A, SAMHD1, SAT1, SCARB1, SDHC, SEC16A, SEPTIN10, SERPINB4, SERPINE2, SETDB1, SGCB, SGCD, SGK1, SHQ1, SHTN1, SIX1, SLAMF1, SLC12A3, SLC16A3, SLC25A4, SLC35F1, SLC39A6, SLC7A6, SLC8B1, SMAD3, SMAD6, SMC1A, SNX5, SOCS5, SOD2, SOS1, SPEF2, SPNS2, SPTSSA, SVIL, SYNCRIP, SYT11, TACSTD2, TBC1D22A, TCEA3, TCEAL9, TCF19, TECPR1, TES, TGFB1I1, THBS1, THSD7B, TIMP3, TK1, TMBIM4, TMED4, TMEM129, TMEM132A, TMEM132B, TMEM170A, TMEM222, TMX1, TNC, TNFAIP2, TPD52, TRAM2, TRH, TRIB2, TRIM33, UBE2J1, UBE2Q1, UBL3, UCP3, ULK3, USE1, USP44, VAC14, VAPA, VAPB, VEGFC, VPS4A, WASF1, WDR75, XPO1, ZDHHC14, ZMYM1, ZMYND11, ZNF222, ZNF493, ZNF608, ZNF652

Column: 1476-4598-12-70-S6.xlsx-c2_all_v3_1_symbols_7ARACNE_FAe-Unnamed_246
Genes (404): AASDH, ACAT1, ADARB1, AK4, AKT1S1, ALDH18A1, ALDH5A1, ALG8, AMELY, AMPD3, ANAPC10, ANGPTL4, ANO6, ANP32A, APOC2, ARHGEF10, ARHGEF15, ARNT, ASF1A, ASS1, ATP2A3, ATP2C2, B4GALT5, BAIAP2, BAMBI, BCAR3, BCL11A, BCL2A1, BGN, BIRC2, BMP7, BSG, C18orf21, C1QTNF6, C5AR1, CA7, CAV2, CCDC82, CCDC85B, CCNA2, CCND1, CCT2, CD72, CDC34, CDC42BPA, CDK1, CDK10, CDK4, CDYL, CEBPD, CENPL, CLCA1, CLINT1, CMA1, COL6A2, COLGALT2, COPB2, CR1, CRABP2, CRISPLD1, CTSH, CXCL5, CXCL6, CXCR3, CXXC1, CYP24A1, DAAM2, DDI2, DDX60, DHX33, DHX8, DIO1, DLG1, DNAJB1, DNAJC5, DNM1, DOCK10, DOCK9, DOP1A, DTYMK, DYRK2, EHD4, EI24, EIF4E2, EIF4EBP2, EMSY, ENAH, ENO2, ENOX2, ESPN, ESYT1, EVI2A, EVL, EZH2, F2R, FAIM, FAM111A, FBLN5, FBXW8, FDXACB1, FETUB, FGG, FOXJ1, GAA, GAPDHS, GCA, GJB3, GLIPR2, GNAI3, GNAL, GNAS, GP1BA, GPATCH2, GPATCH2L, GPC6, GPHA2, GPR31, GRIN2C, GRK2, GRM8, GRSF1, GSTA4, GSTM1, GTF2IRD2B, GTPBP2, H2BC14, H4C3, HCFC1R1, HES2, HK2, HLA-DRB1, HMGN1, HMGN4, HNRNPA1, HNRNPC, HNRNPK, HOOK3, HS3ST2, ICA1, IFI16, IFI44L, IKBKG, IL1B, IL6, IL6ST, INPP4B, ISCU, ITGB7, JTB, KCNMA1, KIAA1549L, KNL1, KPNA5, KRTAP5-5, LAMC1, LANCL1, LAT2, LCAT, LCN2, LCP1, LDLR, LRP2BP, LRP3, LTN1, LUZP1, M1AP, MAFG, MAGEB1, MAOA, MAPK1, MAPRE1, MASP1, MATN2, MCF2L, MEIS2, MELK, MGAT5, MIA3, MID1, MIF4GD, MINDY3, MPP1, MRPL19, MS4A4A, MSH3, MSH5, MTX1, MYBBP1A, MYEF2, NABP1, NACC2, NAMPT, NAP1L2, NCAPH, NDST1, NDUFS4, NEFM, NEU1, NFIB, NLRX1, NME6, NOB1, NOLC1, NOSIP, NR2F2, NRROS, NRXN1, NUDT6, NUSAP1, OCLN, OLFML2B, OR2F1, OR2L3, OR6C3, OVOL1, PAX8, PCGF1, PCLAF, PCYT1A, PDCD5, PDE4B, PDE6D, PDGFA, PDLIM5, PEG3, PFKFB2, PGAM2, PGPEP1, PGRMC1, PHF20, PHKG2, PHLDA2, PHOX2A, PICALM, PIK3R1, PIWIL2, PJA2, PKP1, PLA2G7, PLCL2, PLK5, PLXNA3, PMEPA1, POLA1, POSTN, POU3F1, PPBP, PPM1H, PPP1R26, PRKAR1B, PRKCA, PRKCQ, PRPF18, PRRX1, PSMD10, PTBP1, PTGER3, PTN, PTPN6, PTRH1, RAB11FIP2, RAB11FIP5, RAB1A, RAB28, RAB3GAP1, RAD17, RAPGEF2, RBBP5, RBFOX2, RBP1, RECQL5, RFX5, RGMB, RGS11, RGS20, RHEBL1, RHOB, RNASEH2B, RNF187, ROPN1, RPA3, RPL19, RPS6KB1, RRM2, RRP1B, RTF1, RUNX3, RUSC1, S100A11, S100A2, S100A8, SAFB2, SAMD4B, SASH3, SCAMP3, SCN7A, SDCBP2, SDF2L1, SELENOM, SELENOP, SELENOT, SERPINE1, SERPINI1, SERTAD1, SFN, SFPQ, SH3BGRL2, SH3D19, SHCBP1, SHISA7, SHROOM3, SLBP, SLC17A9, SLC1A3, SLC2A10, SLC37A1, SLC39A8, SLC7A5, SMAD4, SMARCA2, SMC4, SMCHD1, SMOC2, SNCA, SNRNP70, SNX7, SORT1, SOS2, SOWAHC, SOX4, SPEN, SPIB, SPRED1, SPTBN4, SRCAP, SRGAP2, SRSF7, SSH1, ST6GAL1, ST6GALNAC4, ST8SIA1, STIM1, STON2, STXBP6, TAPT1, TATDN3, TAX1BP1, TCEA3, TCF3, TCHH, TDRP, TET2, TEX2, TGFB1, TGFBI, TKT, TMEM107, TMOD2, TMPO, TMT1B, TNFRSF11B, TNFRSF4, TNIP2, TOMM22, TOMM7, TPM4, TRAF2, TRAF3, TRIB2, TSFM, TSPAN3, TSPAN31, TYMS, UBL3, UGT2B10, VAMP8, VAV2, VCF1, VIPAS39, VPS54, VSIR, WDR13, WDR4, WDR7, WNT4, WNT7B, WWC1, XYLT1, YES1, ZBTB16, ZDHHC2, ZFPM1, ZMAT2, ZNF107, ZNF136, ZNF185, ZNF207, ZNF232, ZNF24, ZNF316, ZNF322, ZNF329, ZNF706, ZPR1

Column: 1476-4598-12-70-S6.xlsx-c2_all_v3_1_symbols_7ARACNE_FAe-Unnamed_247
Genes (389): ABCA5, ABL2, ACTL6B, AGO1, AHR, AKAP14, ALDH1A1, ALPL, ANAPC11, ANG, ANGPT4, APBA2, APTX, ARFGEF3, ARHGAP25, ARL4C, ARMC1, ARPC1B, ASCC3, ASL, ASNS, ATG3, ATP6V0A1, AVPR1B, BAZ2A, BCAS3, BEX2, BLMH, BSPRY, C11orf96, C1QTNF4, CACNA1H, CACNB3, CALM1, CALM2, CALM3, CAPN1, CAT, CAV1, CBX5, CCDC102A, CCDC57, CCDC93, CCPG1, CD14, CD33, CD40, CD83, CDC42SE1, CDC45, CDCA3, CDCA5, CDH10, CDK10, CDR2, CEP15, CFAP61, CFLAR, CHRM5, CHST15, CHST9, CKAP4, CLEC2B, COL10A1, COL14A1, COL6A1, COPA, CPE, CREBL2, CRYZ, CRYZL1, CSAD, CST7, CTSA, CTSO, CWC27, CXXC5, CYB5R5, CYP1B1, CYP24A1, CYP2F1, CYP39A1, CYP3A5, DCAF7, DCLRE1A, DCUN1D1, DEPDC1B, DEPP1, DHFR, DHX16, DLK2, DNAJC6, DUSP14, DYRK2, E2F1, EBNA1BP2, ECHDC2, EFHB, EIF1, EIF1AX, EIF4G1, ELFN2, ELOVL3, EMC6, EMILIN1, ENO2, ENPEP, ENPP3, ENTPD5, EPHA1, ETS1, EYA2, F2RL1, FAM107B, FAM53B, FAM86B1, FBXO6, FEV, FGA, FGL2, FLI1, FOXN2, FUCA1, FZD10, GABARAPL1, GADD45A, GADD45B, GALM, GALNT10, GAS2, GATA3, GATD3, GGT6, GJB6, GNAQ, GOLGA1, GOLGA2, GSN, GSTP1, GTF2A1L, GTF3C2, H1-2, H1-6, H2BC13, H6PD, HAVCR1, HHEX, HHIPL2, HLA-DPA1, HLA-DRA, HNRNPUL1, HS3ST1, HSD17B2, HSPB8, HSPD1, HTRA1, ICAM2, IFI44L, IFIT3, IFITM1, IFNK, IFT46, IGFBP5, IL1A, IL7R, IMMT, INCENP, IPO9, IQGAP1, IQSEC1, IRF3, ITM2C, ITPKA, ITSN2, IVNS1ABP, JAG2, KCNA4, KCNE3, KCNK3, KDM5B, KEL, KIF23, KIFBP, KIN, KLF10, KLF5, KLRK1, KSR1, LANCL1, LARP4, LARS1, LCAT, LETM2, LGALS3, LGALS9, LILRB1, LIMD2, LLGL2, LMBR1L, LNPK, LRIG1, LRRC41, LSP1, LSR, LTF, LYN, LZTS1, MAGEA1, MAL, MAN1C1, MAP7D3, MARK1, MCHR1, MCM5, MFAP3, MICU1, MMP9, MOB3C, MOGS, MORC3, MR1, MRPL17, MRPL19, MRPL48, MRPS12, MRPS18B, MT1E, MYL6B, MYO10, MYO9B, NAAA, NDUFAF4, NISCH, NMNAT2, NREP, NUDT6, NUMBL, NUPR1, OAS1, OR1I1, OR1L4, OR2B6, OR2M2, OSMR, OTOP3, OXER1, P2RX7, PAM, PAQR7, PATZ1, PAX6, PDCD6, PEDS1, PHACTR2, PIM2, PIMREG, PITX1, PLA2G7, PLAAT3, PLAUR, PLTP, PMAIP1, POLA2, POM121, POMC, PON1, PPIL2, PPM1L, PPP1R13B, PPP1R2, PPP2R1A, PRKAR2A, PRKCD, PRPSAP1, PRRT3, PRRX1, PRUNE2, PSMB8, PTPN13, PTPN23, PTPRC, QPRT, RAB21, RAD21, RAD23B, RAD54L, RAG2, RAI14, RASSF2, RBMS3, RCAN1, RDH5, RDX, RESF1, REST, RFXANK, RGS1, RHOB, RHOJ, RHOU, RIPK1, RRAS2, RTRAF, RUNDC3B, RUNX1T1, RUVBL1, S100A4, SEC24D, SEC61B, SEMA3A, SEMA3E, SERINC1, SERPINB2, SERPINH1, SF3B1, SF3B4, SH3GLB1, SHARPIN, SHISA7, SIKE1, SIRPA, SKIL, SLC12A3, SLC25A31, SLC25A32, SLC27A2, SLC27A3, SLC35E1, SLC43A3, SLC4A1AP, SLC6A8, SLC71A1, SLC71A2, SND1, SNRNP25, SNRPB2, SNX2, SP110, SPARCL1, SRSF9, SSH1, STK17A, STOX2, STXBP1, STXBP6, SUSD4, SYNCRIP, SYNGR2, TANGO2, TBPL1, TDRP, TFDP2, TFF3, TMBIM6, TMEM129, TMEM237, TMEM51, TMEM54, TMEM62, TMPRSS2, TNS3, TOGARAM2, TOX, TP53BP2, TPRKB, TRAPPC4, TRIM6, TRPA1, TSNAX, TTC27, TTC38, UCP3, USP13, USP47, UXS1, VAMP4, WLS, XCL1, YIPF6, ZFP36L2, ZFYVE28, ZMYND11, ZNF138, ZNF185, ZNF277, ZNF287, ZNF318, ZNF337, ZNF519

Column: 1476-4598-12-70-S6.xlsx-c2_all_v3_1_symbols_7ARACNE_FAe-Unnamed_248
Genes (395): ABCC1, ABCG1, ABCG2, ABCG5, ACAD8, ACOT12, ACP1, ACTR2, ADAM11, ADAT2, ADCYAP1R1, ADIRF, ADSL, AGFG1, AIF1, AK3, AMN1, ANKRD10, ANKRD27, AP3M1, ARG2, ARHGAP29, ARHGEF11, ARL5C, ARL6IP5, ASAH1, ATAD2, ATP5MC3, ATP6V1D, ATXN2L, B4GALT5, BBOF1, BBX, BCL6, BCS1L, BIRC3, BMI1, C11orf21, C16orf54, C1QTNF8, C1orf116, C3orf52, CACYBP, CALM3, CAMK2G, CAVIN1, CBFA2T3, CCDC88C, CCN2, CCNE1, CCR5, CDYL, CENPE, CFAP97, CFHR3, CFI, CHD2, CHUK, CIAO2B, CIB1, CLN3, CLPB, CNIH4, CNNM3, CNOT3, COL13A1, COL6A1, COL6A3, COL7A1, CRACDL, CRYBG2, CRYM, CSF1, CTNNA1, CX3CL1, CXADR, CXCL10, CXCL9, CYP2C18, CYP51A1, CYTIP, DCTN2, DDX4, DDX43, DHODH, DNAJC12, DNAJC9, DNASE2, DOLPP1, DSCAML1, DSG2, DSTN, DTNA, DYNLL1, EBNA1BP2, ECT2, EFHC1, EIF1AX, EIF3J, EIF5A, EMB, ENOX2, ERBB4, EXO1, EXT2, F3, FADS2, FAM131B, FAM13B, FAM43A, FANCA, FASTKD1, FAXC, FBN1, FBXO4, FBXW9, FCN3, FGF12, FGF13, FHL1, FKBP8, FNDC11, FOXB2, FOXG1, FOXP2, FRG2, FSCN1, FXYD1, GABBR1, GABRA2, GADD45B, GINS3, GLYR1, GNB3, GNB5, GPR107, GRAMD1A, GREM1, GRIN2D, GRN, GSTA4, GUF1, HAUS7, HDC, HMGCR, HMX3, HNRNPDL, HOXA13, HR, HS6ST2, HSPG2, HYCC1, ID2, IER3, IL13RA1, IL21, IL7, ILF3, INTS10, IP6K2, ITGB3, ITGB4, IVNS1ABP, KDM2B, KIAA0753, KLF11, KLHL27, KMO, KRT5, LARP7, LARS2, LCMT2, LDHB, LEPROT, LGALS3, LIF, LIMA1, LMNB1, LRP1, LRRC37A2, LTF, LXN, LYPD5, MAP3K1, MAP3K14, MAP3K4, MAP4K2, MAPK13, MAPK6, MARCHF6, MAT2B, MBL2, MCM3, MCUB, MDH1, MED17, MED24, MEGF6, MEN1, MPP1, MR1, MRC2, MSANTD3, MT1E, MTFR2, MTHFS, MTMR3, MYB, MYH9, MYL4, NAA38, NAP1L2, NDUFB5, NEFL, NFE2L3, NFIB, NKX2-1, NME1, NMT1, NOTCH4, NPM1, NR2F6, NSUN5, NUP153, NUP62, NUTF2, OAZ3, OGG1, OOSP2, OPA1, OR1J4, OR2T33, OR52E4, ORC6, OSBPL1A, OTOF, P2RX7, P2RY1, P2RY13, PAPPA, PCDHGC3, PDK1, PENK, PER1, PEX12, PFKP, PFN2, PHB1, PIAS1, PIGN, PINK1, PKP2, PLA2G12A, PLLP, PLSCR4, PNO1, PNP, POC1A, POFUT1, POGLUT2, POLR3G, POLR3K, POMZP3, PON2, POP5, PPAT, PPBP, PPFIBP1, PPP1R27, PRDX6, PRIM2, PRKAG2, PRKAR2B, PRR16, PSAT1, PSMD12, PTH1R, PTPRF, PTPRM, PTX3, PUS1, PXDC1, RAB32, RAB34, RAC1, RAD54B, RANBP2, RANBP9, RBM25, RBM34, RCAN1, RDH11, RER1, RET, RGCC, RGS19, ROPN1L, RPP40, RPRM, RPS23, RRM2, RSAD2, S100A11, S100A2, SAE1, SCCPDH, SCGB2A1, SCHIP1, SCN10A, SCRIB, SDC1, SEC22B, SEPTIN8, SETD7, SFTPB, SGMS1, SHISA2, SIRT1, SLC16A1, SLC25A37, SLC37A2, SMARCA4, SMARCD2, SMIM12, SMIM29, SMPDL3A, SNRPD3, SNRPF, SP100, SP140, SPARC, SPHK2, SPIN1, SSBP3, ST14, STAM, STAT5A, STK32B, SUDS3, SYBU, SYNCRIP, TAF10, TAGLN2, TASOR2, TBC1D4, TBCE, TCF7L2, TCFL5, TDRD7, TFRC, TGFA, TGIF2, TIMP3, TLR7, TM4SF1, TMED10, TMED5, TMEM38B, TNFAIP2, TNFSF10, TNNT3, TP53INP1, TRIB3, TRIM26, TRIM32, TTC3, TTC38, TVP23B, TWF1, UBE2C, UBE2D4, UBE2O, UBE3B, UGDH, UGGT1, UNC5B, UPK2, VARS1, WDR75, WFS1, XPNPEP1, ZBP1, ZBTB18, ZFR, ZFYVE16, ZKSCAN5, ZMIZ1, ZNF140, ZNF395, ZNF516, ZNF521, ZNF532, ZNF703, ZNF777, ZRANB2

Column: 1476-4598-12-70-S6.xlsx-c2_all_v3_1_symbols_7ARACNE_FAe-Unnamed_249
Genes (389): ABCG1, ACAN, ACTA2, ACTN1, ADAMTS10, ADCY9, ADGRG6, ADGRL2, AKAP13, AKR1A1, AMPD2, ANKS1A, ANO6, ANPEP, AP3B2, APOE, AR, ARHGAP29, ARHGEF10, ARK2C, ARMCX3, ASH2L, ATG5, ATP1A1, ATPSCKMT, AVP, AXIN2, BCAT2, BMP8A, BUB1B, C21orf91, CA7, CACNB3, CACYBP, CALR, CAMK4, CAMSAP2, CAPN7, CARD9, CASP8, CAT, CAVIN2, CCDC117, CD2AP, CD69, CDC20, CDC37L1, CDC40, CDH3, CDH4, CDK1, CDK4, CDKN2C, CENPA, CENPT, CEP162, CFLAR, CHP2, CHRNA3, CLDN7, CLDN9, CLIC3, CLIP2, CLPTM1, CLPX, CLTA, CNOT9, COBL, COPS6, CPNE6, CRISP3, CROCC, CSNK2B, CTIF, CTNS, CTSH, CTSK, CXCL12, CYP1B1, CYP3A43, DAAM1, DACT3, DAXX, DBF4, DBN1, DCTPP1, DDOST, DEPDC1B, DESI1, DIRAS2, DIRAS3, DIS3, DLG1, DMXL1, DNMT3B, DYNC2LI1, DYRK4, ECI2, EDNRB, EEF1D, EFNA1, EGR3, EHBP1L1, EIF4EBP1, ELF5, EMCN, ERBB4, ETS1, F11R, F2RL1, FADS2, FAM133B, FAM168B, FBLIM1, FBXO3, FBXO43, FGF5, FMNL1, FMR1, FNDC3B, FUCA2, FUT8, FZD1, FZD6, GALNT10, GALNT16, GAPDHS, GGPS1, GLS, GNB4, GNG12, GPSM2, GRB10, GRIP2, GRWD1, GSTM1, GSTM2, H2AC18, H2AX, H3C8, H4C11, H4C9, HAND2, HDAC2, HHIP, HMGA2, HMX1, HNRNPD, HOOK3, HPS6, HS6ST1, HSD17B7, HSPA13, HSPH1, IARS2, IFI35, IGF1, IGFBP7, IGL, INCENP, INPP5D, IRAK1, IRF5, ITGB1, ITGB2, ITM2B, JAM3, JUP, KCNE3, KCNJ10, KCNK4, KCTD5, KDM5C, KIAA0408, KPNA2, KRT16, LAMC1, LAMTOR3, LEF1, LGALS3BP, LGALS9, LGR4, LMNB1, LOXL1, LPIN1, LPO, LRPPRC, LRRFIP1, LTBP1, LUZP1, LY6D, LYSET, MANF, MAPK8, MDH2, MED31, MEIS1, MICALL1, MID1, MIF, MIF4GD, MMD, MOB3C, MRPL36, MRPL4, MSX1, MT1E, MTA3, MTHFD2, MTPN, MUC4, MYBPC2, MYCL, N4BP2, NADK, NAV2, NENF, NKG7, NME3, NME7, NOP53, NPAS3, NPNT, NRG1, NUB1, OASL, OCLN, OPA1, OR2M7, OR4C3, OSBPL1A, P4HTM, PACC1, PAH, PDCD10, PDCD2L, PDIA6, PDLIM2, PELI2, PES1, PF4, PFDN6, PGM1, PGR, PHACTR2, PHAX, PHLDA2, PLOD2, PLRG1, PLSCR1, PLTP, PMP22, POLB, POLD4, PON3, PPME1, PPY, PRDM16, PRKX, PROC, PRPF18, PRRC2C, PSMB1, PSMB9, PSMD1, PTPN12, PTPRD, PTPRS, PVRIG, PXK, RAB15, RAB1A, RAB1B, RAC2, RAD51AP1, RANGAP1, RAP2A, RASEF, RBM6, RCAN1, RETREG3, RHBDF1, RHOB, RNASE4, RNF128, ROR1, RPL37, RRAGD, RRM2, RRP8, RUNX2, RXRA, S100A6, SAP30, SAP30BP, SEMA3F, SERINC3, SERPINB8, SFT2D3, SHC1, SLC16A3, SLC19A1, SLC22A11, SLC23A2, SLC25A10, SLC25A4, SLC2A6, SLC2A8, SLC39A4, SLC39A8, SLC66A2, SLC6A12, SLC6A8, SLC8A3, SLIT2, SLX1B, SMURF1, SNRNP40, SNRPC, SNX25, SORD, SOX1, SOX4, SPDL1, STARD3NL, STC2, STEAP1, STK17A, STXBP6, TDO2, TEX11, TEX30, TGFBR3, THBS2, THRSP, TIAM2, TICAM1, TIMM22, TIMM8A, TIMP1, TLX2, TMBIM6, TMED10, TMED9, TMEM127, TMEM35A, TMEM40, TNNC1, TOP2A, TOR1B, TRAF5, TSC1, TSC22D1, TSPAN1, TSPAN14, TSPO, UBE2G2, UGT3A1, UIMC1, UNC93B1, UPF3B, URGCP, USP24, USP34, UXS1, VDR, WDR11, WDR17, WDR48, WWC1, YWHAZ, ZAP70, ZBTB16, ZBTB41, ZDHHC18, ZEB1, ZFR, ZFTRAF1, ZNF117, ZNF141, ZNF215, ZNF300, ZNF318, ZNF580, ZNF738, ZNF85, ZNRD2, ZSCAN12, ZYG11B

Column: 1476-4598-12-70-S6.xlsx-c2_all_v3_1_symbols_7ARACNE_FAe-Unnamed_250
Genes (389): ABCB1, ABCF2, ABCG1, ACAD8, ACAT2, ACBD5, ACOT13, ACP6, ACSL3, ACTR1B, ACY1, ADAMTS5, ADM, AGPS, AGTR1, ALOX5AP, ANXA1, AP3B1, APOF, ARFGAP2, ARHGAP28, ARL3, ARL4A, ARMC10, ARRDC2, ARSJ, ASB1, ASB7, ATP5MC3, ATP8B2, ATXN10, AVPR1A, B4GALT4, BARD1, BOLA1, BTG3, BTNL9, C15orf40, C16orf86, C1QA, C1R, C21orf58, CA1, CABLES1, CAP2, CAPG, CAPRIN1, CAPRIN2, CCL19, CCND1, CCNE2, CCNL2, CCT5, CD74, CD82, CDC27, CDCA8, CDH11, CDKL3, CEACAM7, CENPA, CEP68, CFAP251, CHD1, CHRDL1, CHRM5, CHRNA2, CHST11, CHST3, CKAP5, CLEC2B, CLK1, CMC2, CNNM1, COPE, COPRS, COX20, CS, CSRP1, CTAG2, CTBP2, CTBS, CXCL2, CYP1B1, CYP2E1, DAP, DAPK3, DAPP1, DEFB126, DHCR24, DHX40, DHX9, DIO3, DIS3L, DISP1, DLGAP5, DLST, DNAI4, DNAJB1, DNAJB11, DNAJC1, DNMT1, DNPEP, DNTTIP1, DPYSL2, DTL, DZIP3, EBF3, EDN2, EFTUD2, EGFR, EIF1AX, EIF4EBP1, EIF4EBP2, ELFN2, ELOVL7, EML4, ENDOD1, ENOPH1, ENTREP1, EOGT, EOMES, ESRP2, ESS2, ETFDH, ETFRF1, EXPH5, FAM149A, FAM168B, FAM174B, FAR1, FARP2, FBXL13, FBXL16, FEZF2, FH, FMOD, FNDC3A, FOXM1, FRAT2, FZD10, GABARAPL2, GAD1, GAL, GALE, GALNT2, GART, GBP1, GGNBP2, GINS1, GJB2, GLCCI1, GLIPR2, GLIS2, GM2A, GNG12, GNGT1, GPC3, GPC4, GPR137B, GSAP, GSTA2, GTF3C2, H2AZ2, HDDC2, HERC6, HIVEP2, HMMR, HNF1B, HOXA5, HS3ST3B1, HSPA4, IDS, IER5L, IFT46, IFT70A, IFT74, IGFBP6, IGSF3, IL10RB, IL18, IL5RA, IMPDH1, ING1, IQSEC3, IRF2BPL, IRF9, ISL1, ISM2, ITFG1, ITGA6, ITGB5, KBTBD7, KCNA6, KCNH6, KCNJ15, KDM6B, KIF11, KIF2A, KLHL7, LAMB2, LAMB4, LBH, LDHC, LGALS1, LGMN, LIF, LMAN2L, LMTK2, LRRC8A, LYPD3, LYPD6, MAP2K4, MARCHF1, MCL1, MCM2, MDH2, MED15, MEPCE, MESP1, MFN2, MLKL, MRPL4, MT1G, MUC3B, MYL4, NCF2, NDRG2, NDUFB6, NECTIN1, NFATC1, NFIA, NMU, NOC2L, NPFFR1, NPTX2, NPY1R, NR2F2, NR4A3, NT5E, NUDT18, NUDT21, NXPH3, OAS2, OLFM1, OR2G6, OR2M4, OR4S1, OR52N2, ORC2, ORC6, PAEP, PAG1, PARM1, PCLAF, PDCD1, PDCD5, PDE11A, PDE5A, PDE8A, PDK4, PDLIM2, PEX7, PGRMC2, PHLDA1, PIK3CD, PITPNM1, PITX2, PKMYT1, PLPP1, PLPP3, PLXDC2, PLXNA3, PNPLA4, POLE2, POSTN, PPIG, PPP1R37, PRICKLE1, PRMT5, PROCR, PRPF4, PRRC2C, PTMA, PTPRF, PXN, RAF1, RAPH1, RASA2, RB1, RCAN2, RCBTB1, RELB, RGS13, RGS16, RIN2, RIPK3, RPAP3, RPGR, RPRD1A, RPS25, RRAD, RSPO3, SACK1G, SASH1, SDC4, SDHC, SEL1L, SERPINB5, SETD5, SGK3, SH3GL3, SHOX, SIRT4, SKAP1, SLC14A2, SLC26A6, SLC2A1, SLC38A2, SLC39A8, SLC43A1, SLC5A3, SLC7A2, SMAD3, SMAP2, SMG5, SMIM8, SMURF2, SNRPD3, SNX17, SOCS1, SORBS1, SPAG6, SPRYD4, SRSF1, SRSF6, STARD3, STK4, STX6, STXBP2, SUPT7L, SYBU, SYCP1, TACSTD2, TBC1D1, TCF3, TCIRG1, TES, TFF1, TGFB1I1, TIAL1, TIMCC, TLE3, TMEM132E, TMEM135, TMEM168, TMEM238, TMEM50B, TMEM64, TMX1, TNFRSF19, TNPO2, TPCN2, TPM1, TPRA1, TRIM37, TSC22D1, TSPAN15, TSPAN32, UBALD2, UBE2C, UBE3C, UFM1, UGT8, UNG, UPF3A, USP10, UTP6, VAT1L, WIPF1, WWC1, WWC3, ZBTB12, ZBTB38, ZEB2, ZNF154, ZNF226, ZNF292, ZNF302

Column: 1476-4598-12-70-S6.xlsx-c2_all_v3_1_symbols_7ARACNE_FAe-Unnamed_251
Genes (388): ACSL5, ACTL6A, ADAM9, ADCY7, ADIPOR2, AEBP1, AKR1C1, ALKBH1, ARHGAP26, ARHGDIB, ARMC9, ASB4, ATF5, ATG10, ATP5MG, ATP8B1, ATR, AVL9, AVPR1B, AWAT2, BCAN, BCAP31, BCAR3, BDNF, BEX1, BLVRB, BTBD2, C1orf116, C4BPA, C5orf34, C9orf152, CACNA2D4, CALCRL, CALHM2, CAMK4, CANX, CAPN2, CAV2, CCSER2, CCT4, CD47, CD48, CDC20, CDC34, CDC42SE1, CDCA2, CDKN2C, CEBPB, CEBPZ, CELF2, CENPF, CENPI, CEP55, CFDP1, CHAF1A, CHORDC1, CHRM1, CKLF, CLINT1, CLTRN, CNDP2, COG6, COL10A1, COL5A1, COX7A2, CPEB3, CRB3, CRIM1, CSNK1A1, CTBS, CTTN, CXCL3, CXCL8, CXCR5, CYB5R1, CYP2E1, CYP3A5, DBN1, DDAH1, DLK1, DNAJB1, DNAJC2, DNAJC24, DOCK7, DOCK8, DOK7, DSC3, DTL, DUSP4, DUSP6, DUT, DYNC2H1, ECM2, EDNRA, EEF1B2, EMID1, ERCC3, ESR1, ETFRF1, EWSR1, EXOSC8, EZR, FAM131B, FAM78A, FANCC, FBXL18, FBXW2, FGF5, FKBP2, FRYL, GAS6, GBP2, GLB1, GLDN, GLIS2, GLIS3, GLP1R, GNA11, GNB1, GPM6B, GPN3, GPRC5B, GRM7, GSX2, H1-10, H2BC5, HDAC11, HERC5, HLA-DPA1, HMMR, HNRNPU, HRH1, HSD11B2, IDI1, IDNK, IFITM1, IFRD1, IGFBPL1, IL2RG, IL5RA, ILF3, INTS6, IRS2, ISY1, JPH2, JUND, KAZALD1, KCNJ15, KCNK1, KIF2C, KLF2, KLF7, KLRG2, LAMA3, LARP6, LGALS8, LIMD2, LIMS1, LPO, LRRC14, LXN, LY6D, LY96, LYPD5, MACROH2A1, MAFF, MAP4, MAP7D3, MAPDA, MAPK7, MAPKAPK2, MATN2, MCAM, MCFD2, MDH1B, MGST3, MIGA1, MITF, MOCS1, MPZL1, MRC2, MRPS18A, MRPS18B, MRPS23, MSMO1, MTF2, MUC20, MYLK, MYO1E, MYOF, MYPN, NAGS, NAPRT, NCOA1, NCOR2, NECTIN4, NES, NFATC1, NFATC2IP, NIFK, NIPA2, NISCH, NLRX1, NOLC1, NOSIP, NPB, NR3C1, NRDE2, NRP1, NRP2, NSFL1C, NTMT1, NTN4, NUCKS1, NUDCD1, NUP93, OGDH, OGT, OLFM1, OPA1, OR2A25, OR2L2, OR52E6, ORC2, OSBPL1A, P4HB, PAFAH2, PAK1, PAQR8, PCDH7, PCGF3, PCMT1, PCMTD1, PDE1A, PDE5A, PDIA4, PDK3, PDP1, PDSS1, PEAK1, PELI2, PFN1, PHPT1, PIAS3, PINX1, PLCH1, PLET1, PLIN1, PLIN2, PLK4, POLE2, POLR1H, PPARG, PPM1B, PPP1R18, PPP2R1B, PRC1, PRDX2, PRELP, PREP, PRKCB, PROM2, PRPF18, PRSS23, PRSS35, PRXL2A, PSMA6, PSMB9, PSTPIP1, PTPRK, RAB3IP, RALB, RAMP2, RASSF4, RBBP4, RBM10, RBM14, RCC1, RCN2, RETREG1, RFX3, RHBDL3, RNF145, RPA1, RPL31, RPL5, RSAD1, RSPRY1, RSRC2, RYBP, S100P, SACM1L, SCO2, SDC2, SDHC, SEC23B, SELL, SERPINE2, SESN1, SET, SETD1A, SFR1, SIAH2, SIK3, SIRPA, SLAMF8, SLC13A4, SLC20A2, SLC25A13, SLC25A5, SLC2A4RG, SLC31A1, SLC37A2, SLC37A3, SLC3A2, SLC4A4, SLC7A10, SLFN5, SMC5, SMIM5, SMN1, SNRPD1, SPINT1, SPOCK1, SPON1, SRGAP1, SRGAP3, SRP19, SRPK1, SRPRB, STXBP2, SWAP70, SYNGR1, TAP2, TCF19, TDG, TEAD4, TENM4, TET2, TJP1, TLR10, TLR2, TM7SF3, TMA16, TMCC3, TMEFF1, TMEM248, TMEM256, TMEM43, TMEM50B, TNFSF9, TNIP2, TOB1, TRAP1, TRIM2, TRIM32, TSPAN15, TSPAN3, TUSC3, TWF2, UBA52, UBC, UBE2G1, UBE2G2, UBE2QL1, UBL7, UBXN1, UQCC2, USO1, USP34, VDAC1, VPS26C, VSIG2, VTI1B, VWA3B, WDHD1, WDR4, YWHAQ, ZBBX, ZC3HAV1, ZCCHC24, ZMPSTE24, ZMYM2, ZMYND12, ZNF155, ZNF764, ZNF83, ZSWIM8

Column: 1476-4598-12-70-S6.xlsx-c2_all_v3_1_symbols_7ARACNE_FAe-Unnamed_252
Genes (385): AARS1, ABCC2, ABCC5, ABCC8, ACAD10, ACAT1, ACOT1, ACP1, ACTB, ADD3, ADH5, AIP, AK2, ALDH1A1, ALG6, ALKBH2, ANGPT4, ANKRD28, ANOS1, ANP32A, ANXA9, AP1M2, ARAP1, ARFIP1, ARHGAP36, ARHGEF18, ARIH1, ARNT2, ASB2, ATP5MJ, BANF1, BASP1, BHLHE40, BMP1, BMP2, BMP4, BMPR1A, BUB1, BUB1B, C1QTNF4, C7orf57, CAD, CALD1, CALU, CAMK2A, CAMKV, CAPZA1, CARHSP1, CBFA2T3, CBL, CBX1, CCDC125, CCL26, CCND2, CCNG2, CD163, CD200, CD48, CDC42, CDCA3, CDCA5, CDK5R1, CEBPB, CEBPD, CEP135, CEP55, CEP57, CES1, CFH, CHKA, CHN1, CLDN7, CLIC3, CMC2, CPNE6, CREM, CRIPTO, CRMP1, CSHL1, CSN3, CSNK1E, CSPG5, CX3CR1, CXXC5, CYFIP2, CYP27B1, DAPK1, DDRGK1, DDX49, DDX60, DECR1, DIPK1C, DPYSL3, DSC1, DUSP1, DUSP26, DUT, DYRK1A, EFNA4, EGF, ELOC, EMP3, EPS8L1, ERCC5, ERMP1, F2R, FAM107A, FAM20B, FBXO38, FBXO8, FBXO9, FCHSD2, FDX1, FERMT2, FGF5, FGF7, FGFR4, FKBP9, FMR1, FNTB, FOXC2, FOXP1, FPR1, FSTL1, FXYD4, FZR1, G0S2, GBE1, GDNF, GGH, GH1, GINS1, GJA4, GJB3, GLRB, GNG4, GPD1L, GPRC5A, GPSM2, GPX7, GTSE1, GUCY2C, HAPLN1, HILPDA, HINT1, HLA-DMA, HMGA2, HMGB1, HNRNPH2, HNRNPUL1, HOXB6, HOXC6, HRG, HSBP1, HSP90AA1, HTR6, HYAL2, IDE, IER3, IFNGR2, IFRD1, IFT122, IGDCC4, IL11, IL17RA, IL24, IMPDH2, INPP5K, INTS1, IQSEC1, ISG15, ITPR1, ITPRID2, JAKMIP2, KCNS3, KCNT1, KIAA0040, KIAA0232, KLKB1, LAMC2, LAMP2, LCP1, LETM1, LRATD1, LRP10, LRP1B, LRRC47, LSM3, MACC1, MAGED1, MAGOHB, MAP1B, MARCHF3, MARCKSL1, MBLAC2, MCAM, MCAT, MCM5, MCRIP2, MEA1, MEF2C, METRNL, MFSD11, MKI67, MLH1, MMP3, MPHOSPH6, MRPL12, MSH6, MXI1, MYCN, MYO10, NAA40, NCOA1, NDN, NDP, NEO1, NF1, NFYA, NHSL3, NLRP2, NOCT, NOG, NOLC1, NPRL3, NQO1, NR3C1, NRGN, NUDT4, OCEL1, ODF2, OR1L6, OR2C1, OR2K2, OR51F2, OR52N5, OSBPL2, OSBPL5, OTC, P2RY12, P4HA1, PADI3, PAX2, PCBP2, PCSK1N, PDE4D, PDLIM1, PDLIM5, PDLIM7, PEX3, PFKL, PHF10, PHYKPL, PIGZ, PIK3C2B, PKP2, PLD3, PLK2, PLK4, PML, POLE2, PPP2R2C, PPY, PRAME, PRF1, PRKAG1, PRKCA, PRKCH, PRKCQ, PRPF4, PRRT2, PSMD4, PTCD2, PTCD3, PTF1A, PTGFR, PTPN6, PTPRK, PTTG1IP, PXDN, PXMP2, PYY, QTMAN, RAB3D, RASL10A, RBBP7, RBM14, RBX1, RCC1L, RDX, RFC5, RGP1, RIN2, RNASEH2A, RNF126, RPA3, RPS6KC1, RWDD2B, S100A1, S100A6, S1PR2, SACK1D, SC5D, SCAI, SCARA3, SCARF2, SCGB1D1, SCNN1A, SEMA3C, SESN3, SETD4, SFSWAP, SGMS1, SGPP1, SH2B3, SH3BP4, SLC17A6, SLC2A4, SLC2A9, SLC30A4, SLC39A6, SLPI, SMARCD1, SMG8, SMOC2, SNRNP35, SOAT1, SOCS5, SPARCL1, SPATA13, SPINT2, SRA1, SRF, SRGAP1, SRPK2, SSTR2, STAC, STX10, SYK, SYNGR3, TACC1, TAMM41, TBCE, TBX3, TCAF1, TCF7L1, TGS1, TIPE1, TJP3, TM6SF1, TMEM45A, TMPO, TMPRSS6, TNFAIP8, TNFRSF9, TRMO, TRPC1, TSC22D3, TSEN15, TSPAN8, TTC22, TTC39A, TYR, TYROBP, UBAP2L, UBE2C, UBE2D1, UBE2I, UBE2R2, USP27X, USP3, USP32, UTP3, UTS2B, VPS50, VSIR, VTA1, WSB2, YY1, ZBTB20, ZCCHC7, ZDHHC11, ZDHHC17, ZHX3, ZNF157

Column: 1476-4598-12-70-S6.xlsx-c2_all_v3_1_symbols_7ARACNE_FAe-Unnamed_253
Genes (388): AASS, ABCB4, ABCB7, ABI3BP, ACSF2, AFF2, AHRR, ALG9, ALX3, ANAPC13, ANAPC5, ANXA5, AP1M2, ARFGEF3, ARHGAP25, ARHGEF18, ARHGEF9, ARIH2, ARRB1, ATP6V0E1, AURKA, AVPR2, BACH2, BAZ1B, BBX, BCAP29, BCAR3, BCR, BEGAIN, BHLHE40, BIRC5, BLNK, BUB1, C1QL2, C1orf50, CA12, CAMK2G, CAPZA2, CAT, CAVIN3, CBX3, CCDC125, CCDC136, CDC16, CDC25A, CDC34, CDK2AP1, CEBPG, CENPK, CENPO, CFH, CGRRF1, CHAD, CHAF1B, CHGA, CHRNA3, CHRNE, CHST11, CLHC1, COPZ1, COX7B, COXFA4L3, CPAP, CRLS1, CSTB, CTBP1, CTSG, CTSL, CUEDC1, CUL2, CXCL1, CXCL14, CYBA, CYLD, CYP7B1, DBN1, DCBLD2, DDX25, DDX42, DEFB4A, DESI1, DHX58, DIRAS2, DNTTIP1, DSCC1, E2F2, EDNRA, EDNRB, EGFL6, EGR4, EIF4G3, ELFN1, EPB41L2, EPCAM, ERAP1, ERI2, ERO1A, ERP29, ETNK1, EWSR1, EXTL2, FABP7, FARSA, FBLN5, FBXO9, FGD6, FIGN, FILIP1L, FKBP1A, FKBP9, FOXD1, FOXF1, FOXN2, FRMD5, FYN, FZD1, GADD45B, GALNT10, GALNT2, GBP2, GCH1, GDF15, GGA3, GH2, GIPC2, GLUD1, GMNN, GPNMB, HADHA, HAVCR2, HDC, HEY1, HIBCH, HLA-DMB, HOGA1, HOXB1, HPSE, IDS, IFI16, IL6ST, IMPDH2, INTS10, IPO4, IPO7, IQGAP2, IST1, ITGB3BP, ITM2A, ITPK1, JPH3, KIF9, KLHDC7A, KLHL29, KMT2C, KNTC1, KRR1, KTN1, L1CAM, LAMB3, LANCL1, LARP7, LDB3, LIN37, LMTK2, LPAR3, LSG1, LTB4R, LYRM4, MAP3K1, MAP3K2, MAP3K5, MAPRE2, MARCKSL1, MAZ, MCM7, MCMBP, MEF2C, MFNG, MGLL, MICAL2, MKI67, MMP15, MND1, MOCS2, MPRIP, MRE11, MRPL3, MRPL4, MTNAP1, MUC4, MX2, MYH10, MYLK, MYO15B, MYO5C, MYRF, NAA20, NADK2, NCAPD2, NDFIP2, NDUFB4, NEURL3, NGEF, NIPAL2, NKG7, NKRF, NOG, NOLC1, NOMO1, NOP16, NR4A1, NRP1, NTS, OLFML3, OMA1, OR2J3, OR51L1, OR5C1, OR7A17, OSMR, P2RY2, PABPC1L, PAK4, PARP4, PARVB, PBX1, PCSK9, PDAP1, PDE2A, PDLIM5, PDPK1, PDXK, PF4V1, PFKFB3, PHF21A, PHYHIP, PLEKHG2, PLXNB1, PMAIP1, PMM1, PNN, PODN, POLD3, PON2, POU2F2, PPM1K, PRPS1, PRR11, PRR23E, PSEN2, PSENEN, PSMB2, PTAFR, PTCD2, PTGDS, PTH1R, PTPRCAP, PTPRT, PUDP, PXMP2, PXMP4, PYCARD, QPCT, RAB14, RAB9A, RABAC1, RAD23B, RAP2B, RAPGEFL1, RASA4, RBL1, RBPJ, RELA, REPIN1, RFC4, RHPN1, RIT1, RNF19A, RRAS, RRP9, RUFY3, SAMHD1, SAR1A, SCARF2, SEC14L1, SEMA6C, SEPHS1, SERPINH1, SGK3, SH3BGR, SH3KBP1, SHMT2, SIRT2, SKP2, SLC15A2, SLC17A7, SLC26A11, SLC26A4, SLC26A9, SLC2A1, SLC32A1, SLC38A1, SLC52A2, SLIT1, SMARCA1, SMARCC2, SMARCD3, SMC1A, SMC4, SMOX, SNAI2, SOX9, SP2, SPCS3, SPOCD1, SPP1, SPR, SQSTM1, SRGAP3, SRPX2, SRSF2, STARD5, STC2, STEAP2, STK17B, STK4, STXBP5, STXBP6, SULT6B1, SYNE2, TBC1D19, TBXA2R, TCF4, TCL1A, TCTN1, TEX30, TFAP2A, TGFB1, TGIF1, THOC2, TIGAR, TIMELESS, TLN1, TMC4, TMC5, TMCO2, TMEM100, TMEM171, TMEM47, TNFRSF12A, TNIP2, TNPO3, TOM1, TOP2A, TOX3, TP63, TPSD1, TREX1, TRIM2, TRIM62, TSN, TSPAN13, TSPYL2, TSR1, TUBB2B, TUFT1, UBE2E1, UBE2N, UBE3A, UBR2, UPK2, UQCRHL, USP31, USP48, UTP23, UTS2, VCAN, VPS16, WEE1, XPOT, YIPF4, ZDHHC20, ZFAND2A, ZFYVE26, ZNF175, ZNF367, ZNF395, ZSWIM6
